Paper: PMC5156798
Gene lists read by software from the paper's tables and supplementary files (Rummagene). Names were converted to human gene symbols, whatever the organism studied; row order is not kept.

Column: BMRI2016-1095710.nxml--Specimen_number_of
Caption: were downregulated, lncRNA TCONS_l2_00002973 and mRNA ANKRD30A demonstrated the greatest degree of downregulation, with 298.20**4**  Top 20 aberrantly expressed mRNAs in microarray for 6 pairs of SSCC and paired adjacent noncancerous sinonasal tissuesSTATHBPIFB1DMBT1PIGRMSMBMUC5ACCCL14ZG16BAZGP1HMGA2CRISP2C4orf7BPIFA1ODAMFOSBSERPINB11PIPFMO2PRR4
Genes (5): ACKR2 DIO2 F2 F5 F9

Column: BMRI2016-1095710.nxml--Gene_symbol
Genes (19): AZGP1 BPIFA1 BPIFB1 CCL14 CRISP2 DMBT1 FDCSP FMO2 FOSB HMGA2 MSMB MUC5AC ODAM PIGR PIP PRR4 SERPINB11 STATH ZG16B
